Source: Rummagene, which extracts columns of genes from supplementary tables. Genes are given as human symbols even where the study used another organism, and not in the table's order.

Genes (20): CIZ1 COMMD10 FAM133B ILDR2 JADE1 LACTB MARVELD3 NABP2 NT5C2 PATL1 PHYHD1 PLEKHA3 PSENEN RPP14 SLF1 SREK1IP1 TBC1D17 TMEM179B UFM1 USB1
Column: mmc1.docx-3-Gene

Paper: PMC11283080
